Gene lists read by software from the paper's tables and supplementary files (Rummagene). Names were converted to human gene symbols, whatever the organism studied; row order is not kept.

Genes (9): CD8A, CCR7, CD38, CD28, B3GAT1, CD4, CD27, IL7R, FOXP3
Column: 12967_2025_7070_MOESM1_ESM.docx-0-Antibodies

Genes (26): IL5, IL10, HGF, IL17A, CCL2, LTA, EGF, TNF, IL13, CXCL10, FGF2, IL4, IL2, IL22, IL27, BDNF, IL15, CCL5, IL31, VEGFD, KITLG, IL7, IL18, LIF, IL9, IL6
Column: 12967_2025_7070_MOESM1_ESM.docx-2-Marker

Genes (45): EGF, KITLG, CSF2, IL17A, IL7, TNF, IL6, IL23A, IL27, IL1B, CXCL10, PGF, IL18, IL10, IL22, CCL4, IL31, VEGFA, IL12B, IL21, CXCL8, IL5, IL1A, HGF, IFNG, IL13, LTA, IFNA1, CCL3, LIF, IL1RN, IL2, CXCL12, IL9, PDGFB, NGF, FGF2, BDNF, VEGFD, CXCL1, CCL2, CCL11, IL4, IL15, CCL5
Column: 12967_2025_7070_MOESM1_ESM.docx-2-Official_gene_symbol

Paper: PMC12751784
